Paper: PMC4424892 (part 6 of 6)
Gene lists read by software from the paper's tables and supplementary files (Rummagene). Names were converted to human gene symbols, whatever the organism studied; row order is not kept.

Column: 12864_2015_1541_MOESM5_ESM.xlsx-S4_-_A-Unnamed_1
Genes (954): ZHX1 LIG4 ELOVL5 CKAP5 PDK1 SETDB2 DENND1A ZNF566 TRMT61B CAST UHRF2 ZC3HC1 PRXL2B EIF3M SHQ1 GLRX5 ODR4 HNRNPDL OGDH FAM13B HS2ST1 SLC25A13 TNFRSF12A FUNDC1 SUPT16H UNC13B DCUN1D1 KCNMA1 EIF1 YTHDF3 RSRP1 PRPF38B EYA3 UCHL3 TNRC18 UTP20 TULP3 TMCO4 OSBPL2 USP7 PAK2 PSME3 FBXW11 NEK7 SHOC2 ATXN10 TSSC4 UQCRC2 DENND1B SHISA9 VMA21 DIPK2A CCDC183 HIBADH APOOL DGKD MMS22L LCORL ECPAS SRSF3 RPS21 ARCN1 ZFAND4 RBM24 FAU TNNT1 IPO11 KMT2E SUPT20H ATRAID FNDC3B PUS1 ITSN1 IRX5 RGS19 USP16 ZDHHC7 CTBP2 USP1 ZNF226 SCYL2 PCBP4 YTHDC2 MYBL1 CTSA EXOSC10 CLOCK SKP1 MGAT1 RALA PITPNB TANC1 SCLT1 GMPR2 C17orf58 ZNF408 WBP1L ACAP2 ADAMTS19 RASA2 TASOR2 PIK3R1 BCL2L2-PABPN1 HAUS4 SYDE2 ZNF436 SLC35F2 CISD2 ADARB1 VCL TASP1 TP53BP2 ATXN7 TMEM38B DNAJC5 LIPH OMA1 TCEA1 TOMM70 WDR91 ATG12 PERP PLOD2 ATG4C TOB1 BEX3 R3HDM1 TDRD3 NOL7 GOSR2 ULK1 SNX13 FCHSD2 BAZ2A EIF2B2 IER3 ELAPOR1 RBM23 ANKHD1-EIF4EBP3 ZBTB1 PTGES2 MLXIP IARS1 KIFAP3 SLF1 TMEM44 PRR5 CASP8AP2 PEX26 ADI1 RPRD1A MTHFR CCDC91 TMOD2 CHERP RPL18 PHYH SREK1 CUL5 GRB14 PBDC1 SLC39A8 GOLPH3L IFT43 ARL13B DNAJC6 GEMIN5 COMMD4 UBE2Q1 N4BP2L2 CSE1L HIPK3 HDDC2 RPS26 FOXJ3 EIF3B PIGS BAZ1A PCCA GOSR1 LMBR1 SHANK2 WDR36 KHNYN WWOX UBE3A MTX2 SIKE1 GCC1 LRCH4 DHX34 GTF2H3 PHF20L1 UGGT2 FBXO42 SLC25A32 PASK MAN1A2 CAMKK2 NPHP3 ZNF182 AGO2 BRF1 SLC38A1 WDR43 H3C4 PDCD5 SNX27 RTN4 GLUL MIGA1 USP3 RBL1 CORO1C AFAP1 BFSP1 GCN1 RLF VAMP4 ZNF695 ATP2A2 FRYL SENP6 CD9 FUS CCNI ACTR2 FANCM LRPPRC EPB41L5 SLTM SMIM11 RNMT TXNL4B ALDH18A1 EFEMP1 L2HGDH TSPAN1 TIMM10B SIN3A GCLC MACROH2A2 DLX1 IPO8 SDF4 ZFAND6 MED13L AEN ANKRD52 TMEM120B RALB PDCD7 HACE1 NOM1 ATAD3A DCAF6 UBE2D2 PABPN1 PNN CHSY1 FAM20B RHOF PLA2G15 GINS1 PRDM2 SEPTIN9 ATP5MG ADSS2 PCCB KIFC2 VAPB WWP2 CHURC1 PARP8 PARP10 GPR143 REV3L RPSA2 SLC4A7 NAE1 ZGRF1 NOMO2 PPIG MED12L MCF2L CHLSN TRIQK TEX10 H2BC12 MRTFA MAST4 VARS1 PTK2 CUL4B ALDOA MIPEP TRIM41 FAM53B NELFE DHX9 KHDC4 FANCL RSRC1 ETNK1 COMMD5 ZNF791 NFAT5 USF3 CNNM4 TMEM41B MYL12A GON4L PTEN TRPC1 PFDN5 VGLL4 MCM7 MPPE1 RNF114 FUT8 VAMP3 PTPN3 SAMD9 GSK3B ICE1 TMEM234 RPRD1B GPRC5A GALK2 NHEJ1 BTF3L4 ATP9A H2AJ UGP2 ANKAR PAFAH1B2 UTRN GFRA1 BIN3 CARNMT1 WDR83 FCHO2 IPO4 LIFR FCF1 GPAA1 SACM1L INPPL1 PARVB SPICE1 UQCRQ MZT2A EEFSEC EPRS1 ANKIB1 BCKDHB HAUS3 SLC25A16 BPTF SLC20A1 RHOBTB3 AP1AR LEPROT HEXB ZNF292 RNF13 UBXN2A BBX GDI2 LPCAT2 BLCAP HES6 RET POLA1 SH3GLB1 TLCD4 PLEKHA6 ZDHHC20 UBE2Q2 NAA50 SOX13 MRTFB STK38L MXD3 NUDT6 SLC45A4 RPSA RMDN3 SPECC1 RCL1 CSNK1G3 TOMM20 MAD2L1 ZNF598 SCFD2 MOB1B FBXO25 INSR MAPK9 PPM1G RBSN TK2 FOXK1 DGCR2 LMF1 ACVR1 POF1B SQSTM1 DAAM1 CCHCR1 SMARCC1 MCM2 PCMTD1 ASPH EIF3A MCCC2 RANBP1 ANAPC2 PUM1 UIMC1 TBC1D5 ASXL1 HNRNPAB CHN1 EVI5 STK17B EMB CCS TRIM24 KIF2A CITED2 LITAF MRPS21 PICALM MTMR3 BMPR2 TPD52L1 SLC25A30 CNPPD1 LINS1 CAMSAP1 PTPRA CUL3 BET1L SOS2 CCT5 SAMD1 MIX23 FAM169A UPF2 MRPS14 TTLL11 PSEN1 MGRN1 YAF2 THAP12 CCSER2 ATP9B CD44 DCUN1D4 RIMOC1 EPCAM AP3S1 TRIM37 USP46 VPS50 TMEM208 C1GALT1C1 CKAP2L XRRA1 ACVR2A RHBDF2 RIBC1 GRB10 CTCF PSD3 DFFB INO80 TSN CCZ1 PRR4 RNASEL H2AC6 ZFX SAP30BP SLC22A5 SMAD5 GPHRA PPM1B DERL1 SIDT2 BRD7 SNRNP48 USP42 CLPTM1 AFG3L2 ATXN2 TRAPPC14 CENPB MIF LYPLA1 CRIM1 CPT1A MYO5C DNAJC13 E2F6 NBPF14 ZMYND11 EGLN1 ELF2 SUV39H2 METTL8 APPL1 CCM2 RAPGEF5 TIMM17B PRDM5 SIVA1 NDUFB6 OSBPL10 LIMK1 KAT7 MYO9A MKLN1 PRKCI RAB6A NOL6 NOP58 CDAN1 HDHD3 HSBP1 KIF23 ZFYVE19 ANKRD36 NSD1 ERBIN RANBP9 FTO SRGAP1 PPP1R13B SPIDR SNRNP200 GRHPR ABL2 MBTPS1 PRKDC PSMA4 ZDHHC5 ZC3H14 PIP4P2 WRAP73 DMAP1 SLC35E2B NOL8 PPP3CC UBAP2 ST3GAL4 INTS6 RSF1 FAM76A DCTN4 RAPH1 AGTPBP1 DHX40 HSPB1 MARK3 HOMER1 AHCYL1 MTPAP UNC119 GNL3 TUSC2 RAB31 TMEM43 KLHDC4 FHDC1 SAMD8 IVNS1ABP CHD2 AP4E1 FBXW9 MAP3K5 STRIP1 NEU1 ASCC3 TXNDC9 SDR39U1 GPBP1L1 CD99 MAP3K9 H2AX EIF1AX MEST CDCA5 PEX5 PPP2R3B HPS5 ID3 SMN1 LGALSL CRYZ SFMBT2 PELI3 FKBP4 CD2BP2 WWC3 BMPR1A UBR3 NSMF ZNF525 MBOAT2 CLK1 DCTN3 WIPI1 THADA SCAND3 RNF32 NOTCH2 FARSB PIEZO1 EBNA1BP2 ENSA HSF1 EXOC6 SKIDA1 SNX1 TTC39A CCDC126 ACBD5 FICD YTHDF2 TAMM41 SSRP1 PRPF4 GHITM PDSS1 MIGA2 FIBP RBM26 PTCD3 N4BP2L1 CCNE1 TMED9 KRABD5 RSBN1L DNAJB2 PGAP1 EML1 PGK1 RNF138 PLEKHA5 PAPSS1 TAX1BP1 ZNF613 SIRAL2 FGD4 NCOA1 ATAD2B TAF1D SELENOI PER2 NMT1 CLASP1 GNPDA1 CLU SLC25A1 SND1 CAP2 DGKZ PDCD11 LSG1 STK11 PPA2 NANS BBS9 SLC7A5 ARFGEF2 H4C8 POLR1E PRRC2C ZNF169 TBL3 DCTPP1 IBTK FBP1 TXNDC15 PSPC1 CNP NOL10 POLR3A ATP8B1 MAL2 CEP97 ANKS1A SIPA1L1 ARL8B ANKRD13C RPL15 KIZ YY1AP1 PSMD12 MAP2K4 MAT2A CDCA7 ETFRF1 PYGL EXOSC7 MAPKAPK2 KAT8 XPO1 RYK LRRC8D PODXL TAF2 MYOF MAML3 SLC35C1 HHAT H4C16 NOP53 SMG1 SERF2 MINDY3 SNX14 SETD3 COX6C SMARCA2 SLC4A2 CDYL2 QRSL1 TCAIM NT5C3A RSU1 CPTP SNRPB H2BC5 LAMA5 FNIP1 ARSD KLHDC10 ZC3H15 THEM6 DUSP22 TCEA2 TTC6 DHRS1 SF3A3 ZNF148 ATP11C MKRN2 ZNF124 BBIP1 ZNF24 SNX6 PA2G4 WASF1 GRHL3 RNASEH2C CBX8 FIG4 NR4A1 MLLT10 NFKB1 CAPN2 KCNN4 ENGASE VWA8 LPGAT1 ME1 ALPK1 TMEM165 VAV2 TRAPPC9 COX7C MIA2 TMC6 ALS2 RAB3IP USP8 FRMD8 ARHGAP12 ZNF586 HSDL2 GEN1 RABGAP1L KPNA2 ESYT2 MEMO1 CEP162 TEAD1 GNPNAT1 USP32 ST3GAL5 CLNS1A TGFBRAP1 MAGT1 RPS6KA5 OTUD6B KATNA1 CDKL3 SOD1 PRR14 PSMD7 FAM185A PPM1D QRICH1 RICTOR CFLAR HLA-B DOK4 EXD2 SH3BP5 MAP4 NR2C2AP KLHL2 SLC35A2 RARS1 CNBP CD81 NHERF2 ARAP2 USP38 GREB1 LACTB2 LARP4 PLEKHG2 ANKRD13D IDE ZKSCAN1 KBTBD3 SAR1A CACNA1D SGO1 DRC4 ISOC1 CHD7 POC1B KPNB1 XRN1 CACUL1 SNAP29 TPCN1 STARD10 KDM1B BRIX1 COP1 ANKRD12 SCAF8 E2F4 CEP15 TRIM27 LYSMD1 HNRNPH3 ACOX3 NAA16 DCP2 CTSF VMP1 NUP54 DEPDC5 TMEM116 MACF1 DDX47 STK35 STYX TTI1 LTBP1 KAT6A KMT2C KCNK2 B3GALNT2 CDK17 ACTR3 LYPLAL1 SPRING1 ORC4 TMEM63B FAM120A EXOC6B FGFR1OP2 COG2 SLC2A11 TTC1 AAGAB RANBP17 CDK5RAP1 SUMO3 RAD18 TTC39B RTN3 PRKD3 KARS1 SGK1 GOLGA7 SLC15A4 PGAM1 CLCN6 C1orf198 DDB1 RPL27A USP14 NAPB SGO2 SLC17A5 CDC14B DKK1 MPC1 SCAF4 RNF24 PTPN12 APOO FOXN2 SRBD1 PPP2CB STT3B SLC30A6 RHBDD1 ARHGAP32 CHST14 PSMB1 HNRNPU PDXDC1 ARHGEF9 VCPKMT DNA2 GUCY1A2 PAPSS2 TASOR PRDX5 SH3RF1 IL1R1 IL17RC FBXL2 EPAS1 OAT CLDN7 NRDE2 CCT8 KDM4C CAPZA1 JPT1 KDM6A ARHGEF12 CCNYL1 TBC1D31 PPP1CA CFL1 SCAND1 TTC4 ITGB3BP PDHB URI1 CNOT6L UBR2

Column: 12864_2015_1541_MOESM5_ESM.xlsx-S4_-_B-Additional_Table_S4_-_B_Differential_Promoter_Usage_Nt-ERβ
Genes (377): GRK2 DSTN FYCO1 APMAP NCOA2 PHF12 LIPA TTPAL LRATD1 GAB2 SRSF2 ATP1A1 TLE2 HDGFL3 VPS72 TMEM68 NET1 GPSM1 SETMAR FARSB NAXD DRAP1 STAG2 IL15RA MNAT1 ADAMTS17 NKTR KHDC4 VGF RPL32 WSB2 SAP130 SMG1 MARCHF7 ESRP2 TMEM106B PHKB BMP7 SUCO FRMD8 STK4 MRPL50 LONP1 ZYX DPM2 RIF1 CD63 PPM1H ERCC1 SCML2 ITPK1 PLK4 CYTH1 CUL5 NEBL DCTN4 INPP5B ACOT13 DDX10 TXNL1 CAAP1 HMBOX1 C5orf24 GALNS SUOX MYO6 SNX9 DIAPH2 NOP16 GHDC MYH9 USP7 OGFR RBM25 EPB41L5 BAZ1A RNMT ANK3 ANP32A KCNC3 TENT5A PPFIA3 INTS13 COG3 CCSER1 CIRBP ZNF207 REV3L EPHX1 THEM6 PTPRE AMTN MOGS MAP3K5 UQCC1 MIGA2 NBEA COX5B PRKDC GABARAPL1 KAT2B SCFD2 MSMO1 RAD54B TNFAIP3 RPS3 SPSB1 PTPN6 MDM4 C5orf34 MGAT4A RXRA WAPL PER3 CALM3 USF3 ZFYVE27 CDH1 RIOX2 SF3B1 LRRC23 NPHP1 CEP15 TUFM GABPB1 PIK3R1 AASDHPPT ZMIZ1 USP19 SYDE2 WBP4 FBXO15 INSIG1 INTS3 RNF214 COPZ1 RPL8 SLCO3A1 PABIR2 RPL13A C5orf15 SCAND3 SENP5 SLCO4A1 SLC25A3 SUCLA2 SLC25A36 VCF1 FOXJ3 SFXN5 CBX3 ZNF324 TMEM177 ADNP SERAC1 DCAF13 CAB39L UQCRC2 MAPK1 RSBN1 KCTD21 USF2 EIF4A1 SSBP1 DDX17 SGK1 ZFP36L1 ALDH6A1 RASEF REPIN1 PERP COPS9 CLDN4 LUC7L UBA1 AKAP9 S1PR3 SCARB1 LNX1 ZSWIM1 PRPF38B FKBP15 GAS2L1 METTL3 ZSCAN26 FASTKD3 FLAD1 AACS PAPOLG MOCS2 HACL1 TPD52L1 FECH UBE4A NCAM2 MFSD1 KLHL2 TBC1D30 BLTP2 TMEM106C BORCS7 CPSF2 SYTL2 USP25 TIMM17A TERF1 DNAJB1 ISYNA1 PPP1R18 RPS21 SH3KBP1 RBBP9 VMA22 MAML1 HNRNPC UPRT KCNMA1 PSMG3 PPP1R3B SLC25A24 LRRFIP1 SSU72 TRAPPC9 FREM2 MAP2K1 SERF2 CYTH2 ZDHHC5 TPRG1L MPHOSPH8 UBE2G2 SLC7A2 ANXA3 SRPK1 NR2C2AP CALCOCO1 PANK3 RBM6 ATP9A MYO1B KDM2A SRSF5 ARFIP1 LMO7 PDCD6IP POLI FLNB WDR25 TTLL1 LRBA CAST HIPK2 COQ8A ATXN1 RAB43 DNAJC5 SQLE GRAMD2B ACTR3C AK9 NABP1 ULK3 SLC12A2 NME1 TIAM1 ZNF7 PIP5K1A UNC5C FSTL4 RABL3 RPL10 HGSNAT EIF4H RET BID HSP90B1 OPTN CRADD ABITRAM VDAC2 INPP4B CD9 SWT1 GPATCH3 DOK4 GPATCH2 POGK ZNF652 PPIB ALDH5A1 PSD3 DAPK2 SLC67A2 ZNF468 TRIM33 SYCP2 RARS1 LYSMD4 PPCS PDCD5 LUC7L2 ANAPC7 KANSL1L PPM1G UTP20 ARHGAP12 IMPDH1 ADIRF ACBD6 CORO1B WDR77 FTSJ1 FIBP TMEM43 BAG1 PER2 SACS GRM4 MRPS5 LAD1 MLYCD MAL2 BCAS1 CLK4 STX17 PRPS1 PSMB1 RPS25 COBLL1 BEX3 CHST15 KIAA1958 SEPTIN9 ZNF365 CDKL5 CLINT1 SYT10 CASP3 SAR1B TNFRSF12A EIF6 RPRD1A STN1 TRAF3IP2 TAB3 SPRY1 NIPBL WWC3 PIGF JAK1 MYL12A PLA2G6 MPP3 RAN TTI2 ATG3 ZNF780A GTF2H3 ABR DCLRE1B ZNF613 UGDH TPM4 SLC16A9 MIF RPSA CPT1A RPL7 FKBP3 TM2D3 JOSD1 ARID5B CCDC138 SLC25A12 G3BP1 CLDN7 DOK3

Column: 12864_2015_1541_MOESM5_ESM.xlsx-S4_-_B-Unnamed_1
Genes (380): PRPF38B LONP1 SRSF5 INPP4B HNRNPC ADNP DNAJC5 RPL13A NCOA2 CUL5 PPFIA3 CYTH2 TMEM43 SLC67A2 BLTP2 SQLE ALDH6A1 ZNF468 RNMT MFSD1 PLK4 WBP4 STN1 CAST TRAPPC9 TTPAL TNFRSF12A NME1 ZNF780A WWC3 COG3 MIF HSP90B1 GABPB1 DCTN4 PRPS1 RSBN1 RAB43 SYDE2 SCAND3 PPCS ERCC1 MPHOSPH8 RPS25 TUFM GPSM1 RPL8 EIF6 KCNC3 INPP5B SUOX SCML2 SFXN5 REPIN1 TMEM68 TMEM106B RPSA2 MPP3 NKTR RBM25 SRSF2 CLINT1 ZNF365 PTPRE ZNF324 KLHL2 TRAF3IP2 GHDC FYCO1 EPHX1 RAN GTF2I DCLRE1B AASDHPPT NCAM2 DDX17 OPTN ZNF613 MIGA2 ZSWIM1 CRADD CORO1B METTL3 PPM1H SLC25A3 EIF4H G3BP1 FSTL4 CLDN4 AKAP9 KCTD21 RIOX2 GABARAPL1 TMEM177 SETMAR SYTL2 NBEA CD63 GALNS ANAPC7 APMAP ZMIZ1 SLC16A9 CCDC138 BID HACL1 PSD3 SERF2 EIF4A1 RPS21 TMEM106C ARFIP1 ZNF207 POLI AACS ATXN1 GAS2L1 LRBA PPM1G POGK FREM2 DOK3 SLCO4A1 LUC7L2 SERAC1 VCF1 SENP5 DSTN TENT5A CLDN7 WAPL TTI2 TPD52L1 OGFR AK9 REV3L MNAT1 SYCP2 PDCD6IP MAML1 CHST15 JOSD1 CD9 COBLL1 FBXO15 HGSNAT RABL3 LUC7L DOK4 IMPDH1 GAB2 KIAA1958 DNAJB1 ARID5B PLA2G6 LYSMD4 CDH1 PPIB TNFAIP3 MAP3K5 RPL10 RNF214 SLC12A2 CEP15 STAG2 ALDH5A1 MYO1B LRATD1 NABP1 UPRT LIPA UQCRC2 SNX9 ATP9A MGAT4A CLK4 FECH BAZ1A PRKDC NOP16 ITPK1 MAPK1 TRIM33 SSBP1 HMBOX1 NBPF14 ANXA3 PSMG3 VPS72 DRAP1 CAB39L LNX1 FRMD8 GRK2 ATG3 PPP1R18 PTPN6 CIRBP ULK3 SWT1 SPRY1 PERP CYTH1 RXRA PABIR2 DDX10 LRRC23 INTS3 ADIRF PIK3R1 GPATCH3 THEM6 BORCS7 NPHP1 RIF1 PER2 SRPK1 UBE2G2 RASEF USF2 SSU72 KHDC4 RBM6 C5orf24 SACS COQ8A COPS9 BCAS1 INTS13 PDCD5 SUCLA2 MYH9 TXNL1 KANSL1L MYO6 PSMB1 SPSB1 RBBP9 USF3 PHF12 SLC25A24 SMG1 FLNB CPT1A SCFD2 ESRP2 CALM3 RPL32 WDR77 TERF1 SUCO VDAC2 SCARB1 RPRD1A TLE2 FOXJ3 FASTKD3 LRRFIP1 AMTN FLAD1 PPP4R3B MAL2 VMA22 SF3B1 SLC25A36 TAB3 MOCS2 LAD1 TTLL1 UBA1 PHKB GRAMD2B CAAP1 ANP32A ABITRAM WSB2 KDM2A CALCOCO1 ISYNA1 CPSF2 ABR EPB41L5 UGDH INSIG1 WDR25 SGK1 FKBP3 TPM4 MSMO1 C5orf34 RPSA PPP1R3B DCAF13 MAP2K1 SAR1B ARHGAP12 FARSB COPZ1 RET BEX3 UTP20 GPATCH2 PER3 SEPTIN9 LMO7 JAK1 S1PR3 ZYX SAP130 GTF2H3 ZFP36L1 GRM4 TIAM1 ZNF652 UQCC1 RPL7 ANK3 NEBL NAXD USP19 KCNMA1 PANK3 UBE4A CASP3 PAPOLG CCSER1 MRPS5 ACTR3C DPM2 DIAPH2 TIMM17A NBPF9 MRPL50 ADAMTS17 STX17 SLC25A12 MDM4 RPS3 RARS1 RAD54B MARCHF7 CBX3 MYL12A FKBP15 NET1 SH3KBP1 MOGS TBC1D30 TAS2R14 TM2D3 COX5B FIBP HIPK2 ACOT13 USP25 KAT2B TPRG1L CDKL5 BAG1 C5orf15 STK4 MLYCD SLC7A2 SLCO3A1 USP7 FTSJ1 ATP1A1 SYT10 NR2C2AP NIPBL PIP5K1A DAPK2 BMP7 IL15RA PIGF UNC5C ZDHHC5 ZFYVE27 VGF ZNF7

Column: 12864_2015_1541_MOESM5_ESM.xlsx-S4_-_C-Additional_Table_S4_-_C_Differential_Promoter_Usage_MCF-7_wt
Genes (199): ELMO3 TTBK2 IRF7 COMMD10 PGBD1 LRRC8A RPS3 NOP53 LGMN RPS4X UBC PRXL2A RNF20 NEK9 RPL13A C9orf85 CSRP1 ETFRF1 IFIT5 HELQ GTPBP2 KIF2C ZMIZ1 FOXO3 DPM2 IFT46 ATG4C RPA2 RPS24 FAM161A USO1 DCK TUBA1A ACSL3 PIGC PRR5 SLC7A5 HIC2 USP21 TTLL1 FAU MCCC2 EIF4G2 RIGI RPS7 CENPA DCUN1D1 C5orf15 LARS2 TPST2 MRPL47 EDA2R CHD3 GRB10 DHX34 NEDD4 ZMAT3 GNG5 STK26 ATF2 TMEM68 SRP54 IQCB1 C8orf33 ACTB RPSA STN1 RET TCEA2 RACK1 CUL1 H2BC12 CSNK2B GAB2 HSPA8 RASEF FBXO9 RPLP0 TRDMT1 SDK1 RNF38 CCSAP GNB5 ZDHHC3 TBC1D19 CMTR2 MAEA UTRN RMDN2 APMAP SET RPL27A FAIM ZKSCAN5 HERC1 ERCC1 TOP3B PLEKHF2 ACBD6 DIS3L ATP5F1E PARP9 RPS9 METTL2B CCT5 PSEN2 SRP19 PHF19 SNRPE CDC73 MAGOHB HNRNPC PIK3R1 CTDSPL2 KRT8 TOMM22 ANKRD16 ZFX EXTL3 MELK MYO5B CHD2 TRPC4AP LAMTOR3 TNPO2 TECR TJP3 EEF1A2 UQCRQ UHRF2 RPL10 TXNDC5 SNRPG CGN VANGL1 TPD52L1 GRINA PCNX1 POMGNT2 ATP5MG SFMBT1 HMG20B FRMD6 RPL32 NDUFB3 GCSH MBNL1 MCL1 TEPSIN FCHO2 UBE2Q1 IBTK SNW1 UBXN7 HNRNPF NUCKS1 SLC25A24 TES AARS1 NDC80 ETNK1 PPIA RTF1 RPL4 OSGIN2 TUFT1 SENP3 SULF2 RPL6 SMARCA4 RPF2 PPP4R1 MREG CPT1A RBM26 SCAMP4 POLH DDX39A MAPKAPK3 RPL21 PKIG NUBPL PI4KA LYRM2 TAOK3 RAB7A HACD3 CDK5 UGT1A1 FAM168A RPL28 DDIT4 CENPH GNA12 SECISBP2L RHOA TEDC1 ZNF395 GASK1B

Column: 12864_2015_1541_MOESM5_ESM.xlsx-S4_-_C-Unnamed_1
Genes (204): NOP53 HIC2 GNA12 RPL10 RPS3 ELMO3 NDC80 EXTL3 RBM26 GTPBP2 RPL32 IFT46 RPL13A ZFX PHF19 CENPH VANGL1 OSGIN2 RIGI OTUD7B SMARCA4 RPSA HNRNPF RPSA2 FAM168A NDUFB3 STN1 MAPKAPK3 FOXO3 UTRN TPD52L1 FAIM TEPSIN SNRPG GRINA GNB5 PCNX1 ZDHHC3 SFMBT1 RPF2 IRF7 LRRC8A ETFRF1 NBPF14 NUBPL ACSL3 FBXO9 ZMIZ1 CDK5 EIF4G2 USO1 NUCKS1 CDC73 TNPO2 TTLL1 TOP3B UBC H2BC12 HMG20B TRPC4AP DHX34 MCCC2 PKIG RNF20 ERCC1 RMDN2 RPL6 IFIT5 CGN C9orf85 GASK1B POMGNT2 SLC25A24 ANKRD16 MRPS21 ETNK1 IQCB1 KRT8 TJP3 ATP5MG GCSH ACTB PIK3R1 EEF1A2 RAB7A PPP4R1 CSRP1 SLC7A5 DCUN1D1 PARP9 CUL1 RPL21 HERC1 TTBK2 CHD2 LYRM2 CMTR2 CPT1A ZKSCAN5 RNF38 FAU ATP5F1E SCAMP4 RTF1 ATG4C POLH DIS3L HNRNPC C5orf15 GNG5 RPA2 TCEA2 PIGC CHD3 RPS9 SET PPIA KIF2C TPST2 GAB2 CTDSPL2 NEDD4 UQCRQ SNRPE APMAP NBPF9 SRP19 IBTK RACK1 NEK9 SNW1 HELQ DDX39A USP21 UHRF2 TUBA1A TECR PI4KA FRMD6 TUFT1 MBNL1 UBE2Q1 TAOK3 DPM2 TBC1D19 EDA2R MAEA HSPA8 CENPA LAMTOR3 UGT1A1 PLEKHF2 SDK1 TOMM22 PRXL2A PRR5 RPS24 METTL2B RPS7 SENP3 MAGOHB RPS4X RHOA PSEN2 SRP54 C8orf33 MYO5B RPL27A UBXN7 CSNK2B RPLP0 SECISBP2L ZMAT3 RPL4 FCHO2 TEDC1 RDM1 MREG ATF2 DCK SULF2 PGBD1 COMMD10 AARS1 RET TXNDC5 FAM161A ZNF395 TRDMT1 DDIT4 GRB10 MELK RPL28 CCT5 MCL1 HACD3 LGMN CCSAP LARS2 RASEF TMEM68 BOP1 TES MRPL47

Column: 12864_2015_1541_MOESM5_ESM.xlsx-S4_-_D-Additional_Table_S4_-_D_Differential_Spliced_Gene_Ct-ERβ
Genes (205): URI1 TRIM33 RABEP1 DOCK9 RANBP1 DCAF13 KRIT1 RALGPS2 MLPH NOTCH2 GLRX3 IPO4 HIF1AN DCUN1D4 SLC46A1 KRABD5 DNM1L HYKK THOC6 ZC3H14 WASHC4 ANAPC1 UCHL3 HSD17B4 DYM TRAPPC2L PRUNE1 CPT1A UIMC1 CEBPZOS EPHB2 ANKRD13A PUS7 GIGYF2 DNMT3A NQO1 PBXIP1 C8orf33 SLC11A2 ZNF124 RBMX CFLAR GPR107 AMZ2 RICTOR RTKN2 TLCD5 HSP90B1 HYOU1 MED21 ARMH3 PRPF40A POM121 CPEB2 PPP1R13B AFDN HIPK1 FANCL DNAJC24 PDS5A RTN4 CCSER2 SPIDR WWC2 TLE2 UBA52 ACTR6 IBTK VAPA KNTC1 ENSA RNF4 AP4E1 ANKFY1 MKS1 SH3GLB2 RAN GPATCH2 ATG7 MPND PBX1 BICD2 CCNF ACTR3B DEF8 PRKD2 SMAD5 EIF3M PHC3 MAPDA BCLAF1 WDR20 ATXN7 TAF6 UBXN7 LUC7L FBXW8 ZNF485 TSEN2 LIFR ZC3H13 CCDC149 GPATCH2L DENND10 CARMIL1 KDM4B CENPX RPL13A TMEM161B CNOT6L ZNF839 ASCC2 PLCB4 RANBP17 FBXL5 SRRM2 MAP2K4 DNAJC5 ZFAND4 MLF1 TIMM8B PCMT1 ARFGAP2 HUWE1 CLIC4 ANXA11 NOC3L SBNO1 AP1G1 H2BC4 SLC25A30 ATP5MC1 MREG KPNA5 BRPF1 DLG1 APBB2 HEATR1 ACIN1 LDLRAD4 SENP5 MAT2A KHSRP TWF1 TASP1 CCDC25 CCNJ FRYL PICALM PARD3 ADIPOR1 PTK2 SART1 TMEM106C SNRPE SIPA1L1 SP140L ARNT ARMC10 H4C16 NMNAT1 THOC2 DCAF11 PFDN5 TRAF4 RHOT1 SAFB2 NAP1L4 TRMT10B AP3S2 SGSM2 SRSF3 GTPBP4 RPP25L EMSY PHLPP2 DYNC1LI2 STAU2 NF1 ESYT2 NOL6 TGOLN2 SPAG9 STX16 BABAM1 SMCHD1 POLK ZNF596 CCDC134 WDFY3 TBC1D31 MLST8 RNF213 SYTL5 MRPS22 DNAJB6 UAP1 GGA2 ZBTB35 LMBR1 TJP1 MRPS33 YAF2 SEPTIN9 ACADM

Column: 12864_2015_1541_MOESM5_ESM.xlsx-S4_-_D-Unnamed_1
Genes (203): KPNA5 ATG7 ACIN1 UCHL3 LIFR FBXL5 SLC11A2 NOL6 TASP1 UBA52 PCMT1 SIPA1L1 DCUN1D4 TMEM106C NOTCH2 IPO4 DCAF11 LMBR1 DNM1L FRYL KHSRP SRRM2 ZNF485 DCAF13 UIMC1 RNF213 SMCHD1 TRIM33 ANAPC1 TSEN2 NQO1 SBNO1 THOC6 MKS1 ACTR6 ZBTB35 TGOLN2 UAP1 NF1 MAT2A SH3GLB2 PBX1 FBXW8 SNRPE STAU2 MLST8 ARNT ESYT2 NAP1L4 PARD3 RPL13A MLPH GGA2 HUWE1 MLF1 SRSF3 PRKD2 ADIPOR1 DLG1 AFDN MRPS22 DNAJB6 MPND RNF4 DENND10 SPAG9 TRAF4 AP1G1 UBXN7 VAPA HIPK1 KRABD5 TWF1 SP140L PICALM PRPF40A TIMM8B SEPTIN9 URI1 GPATCH2 MAP2K4 CNOT6L HEATR1 RTKN2 PDS5A CCDC25 PLCB4 ZNF124 TMEM161B SLC46A1 ARMH3 PBXIP1 CARMIL1 SAFB2 DNAJC5 GPR107 TRAPPC2L KNTC1 CCDC134 EIF3M CPT1A CCDC149 ANKRD13A ANXA11 SMAD5 WDR20 NOC3L HIF1AN DOCK9 POM121 SPIDR KDM4B RAN BCLAF1 ARFGAP2 GLRX3 ZC3H13 PRUNE1 H4C16 PHLPP2 BABAM1 DNAJC24 CPEB2 ENSA MAPDA CCNJ WWC2 CFLAR EMSY TJP1 ZNF596 NBPF9 ATP5MC1 TLE2 HYOU1 YAF2 MED21 GTPBP4 CLIC4 SENP5 ACADM DYM FANCL RPP25L MREG EPHB2 AP4E1 PFDN5 RICTOR RANBP17 DYNC1LI2 PPP1R13B THOC2 NMNAT1 ATXN7 TLCD5 LDLRAD4 PUS7 IBTK WDFY3 ANKFY1 LUC7L ASCC2 MRPS33 CCNF TAF6 POLK ZC3H14 STX16 AMZ2 ACTR3B RHOT1 RALGPS2 WASHC4 GIGYF2 SYTL5 CCSER2 SART1 KRIT1 AP3S2 SGSM2 C8orf33 RTN4 RBMX DNMT3A ZNF839 APBB2 RANBP1 GPATCH2L HSD17B4 TRMT10B ARMC10 HYKK BICD2 BRPF1 DEF8 TBC1D31 RABEP1 PHC3 SLC25A30 PTK2 HSP90B1 ZFAND4

Column: 12864_2015_1541_MOESM5_ESM.xlsx-S4_-_E-Additional_Table_S4_-_E_Differential_Spliced_Gene_Nt-ERβ
Genes (226): MRPL24 TET2 ADAM9 SPOP RMND5B ELK4 TARS1 UBC MPRIP ATP1A1 HIPK3 INSIG1 NRF1 CARHSP1 TRIM13 RAN RRM2B PWWP3B HARS1 SENP1 ZSCAN9 TULP4 MYB RIGI CDK10 INTS3 CLCC1 ZBTB35 FASTK COBLL1 GAA PCDH9 SAR1A KIF1B FZD6 FBXL19 APP DNAJB6 FAM221A MAP3K3 RTKN2 ZNF772 MPDZ NECTIN2 SUGP2 C2CD3 ALDOC TAF5L AGAP1 XPO5 PIP5K1A TUFT1 CD164 PYCR1 EEF2 HSP90AB1 ABCC3 GPALPP1 VEZT IDS SLC4A7 ACAD10 LDHA RGS6 PPM1B PLEKHM3 PHF6 RLIM TBC1D31 SPECC1 PSPC1 DENND3 YIPF5 CLASP1 SLC35C1 HNRNPM CHMP1A ASB8 BCL3 PPP6R3 LAMP2 MLX GPATCH2L ZZZ3 CDC42BPA TMEM177 PABPC1 ZC3HAV1 TANC2 TRIM33 ZNF124 ZBTB14 HNRNPA1L2 ITPR1 UBE2D2 CLU SENP5 RNF215 BICD2 DHX32 IL17RA CD55 CREBZF PALM GINS3 HIPK1 BMP2K SETX TBCEL GON4L SYNGR3 SNW1 KDM6A ATAD2B SRSF5 TYW5 NDUFAF6 NISCH KNSTRN HSP90B1 ATP2B1 SEPTIN9 PDCD2 USP19 PHF12 EFHC1 PTBP2 RALGDS TEX30 SRPK2 GAPVD1 UGCG STYXL1 SPART ZNF207 TMEM205 MRPL48 SLC41A3 PPP2R5C ZNF35 HNRNPU DCUN1D4 NOC3L CANT1 METAP2 ADAT1 STK24 EMSY MRPL9 RPL13A CC2D1A SRSF3 PWWP2A PVR MLPH ALKBH2 ZNF473 ZBED11 GALNT10 TCOF1 ENSA UBN2 DMXL2 BLTP2 ANK3 LEPR SIRAL1 ATP6V0A1 CYP1A1 SP110 BRCA1 CIAO3 GPATCH2 NME6 CALU HEATR1 PBX1 APBB2 CARD19 PROM2 AMOTL1 PDS5A CRTC1 EIF3M SHLD2 DNAJC17 DCAF16 VTI1A NET1 CCNJ RPL10A MRPL52 ARHGAP12 SEMA3C LDAH PNISR ZNF506 ARHGAP17 PLA2R1 IMPDH1 RDX MXD3 NDUFV1 CANX POLR3K NUSAP1 NEK11 PSEN1 SRRM2 SAMD4A E2F6 SART3 DCAF13 PCCB SYTL2 SEC24C RPL30 HNRNPC EDRF1 SRSF6 SP3 PPA2 CCSER2 SNX6 MED13 RNF135

Column: 12864_2015_1541_MOESM5_ESM.xlsx-S4_-_E-Unnamed_1
Genes (227): EDRF1 ALKBH2 MRPL9 DMXL2 SAR1A ATP6V0A1 FZD6 RRM2B NRF1 E2F6 CLASP1 PROM2 TRIM33 CARHSP1 UBN2 BRCA1 ENSA RGS6 SENP5 MED13 SRSF6 ELK4 FAM221A RAN SNX6 GPALPP1 TARS1 NISCH CHMP1A SAMD4A MXD3 VEZT ZNF35 VTI1A KNSTRN NDUFAF6 SLC4A7 PDS5A RALGDS PLA2R1 CDK10 CANT1 XPO5 TYW5 SLC35C1 PDCD2 TMEM177 TCOF1 RMND5B CREBZF CALU GINS3 HSP90B1 UBC RIGI HSP90AB1 RTKN2 STYXL1 YIPF5 EMSY TAF5L SHLD2 HEATR1 ALDOC BICD2 CRTC1 MYB SNW1 GON4L BLTP2 TULP4 FASTK RPL30 GPATCH2L IL17RA PCCB ZNF473 ATAD2B INSIG1 PPP6R3 LDAH CCSER2 PIP5K1A CC2D1A PYCR1 ACAD10 IMPDH1 CANX SP110 ASB8 ATP2B1 MLPH EFHC1 ITPR1 PBX1 TEX30 HIPK3 NBPF10 PHF6 SLC41A3 NEK11 DHX32 EIF3M PPA2 USP19 CIAO3 ZNF506 SRRM2 SART3 COBLL1 CLU TUFT1 BMP2K MRPL48 RPL10A ZBTB14 ZC3HAV1 HNRNPA1L2 DCUN1D4 APP ADAT1 PSPC1 SETX POLR3K APBB2 DENND3 DCAF13 SEC24C TBCEL PSEN1 UBE2D2 RNF135 RNF215 EEF2 MAP3K3 PCDH9 PWWP2A TANC2 RPL13A CD164 PWWP3B ZNF772 SYNGR3 GAA ARHGAP12 NUSAP1 PABPC1 CYP1A1 SRPK2 CARD19 ZZZ3 TET2 FBXL19 SEMA3C PPM1B AMOTL1 SRSF3 PPP2R5C ARHGAP17 HNRNPM NECTIN2 UGCG METAP2 TMEM205 RDX MRPL24 SYTL2 SIRAL1 IDS SUGP2 SRSF5 ANK3 NET1 TRIM13 SP3 PLEKHM3 DNAJB6 BCL3 SEPTIN9 NDUFV1 HIPK1 ZNF207 PTBP2 ABCC3 KDM6A MPDZ NME6 ADAM9 SPOP CD55 MPRIP ZBED11 ZBTB35 ZSCAN9 LDHA PHF12 PALM SPART DCAF16 SPECC1 CDC42BPA PVR HARS1 GPATCH2 LEPR KIF1B SENP1 GALNT10 DNAJC17 HNRNPU AGAP1 STK24 ZNF124 CLCC1 MLX C2CD3 RLIM MRPL52 LAMP2 INTS3 TBC1D31 HNRNPC PNISR ATP1A1 GAPVD1 NOC3L CCNJ

Column: 12864_2015_1541_MOESM5_ESM.xlsx-S4_-_F-Additional_Table_S4_-_F_Differential_Spliced_Gene_MCF-7_wt
Genes (90): HSP90AB1 TYW5 ACAD10 COASY ASCC3 ANK3 ECD ZNF268 ANKRD36C BDP1 MPV17L2 PACS2 APC KNSTRN SP110 RPL30 ERBB4 C1GALT1C1L MOGS COPS7B FBXW8 H4C16 MIER1 ZNF638 ZNF148 HNRNPC PRUNE1 BPNT1 TBC1D31 THADA PLEKHA1 MDK RBM41 MED13 RPL13A GALNT10 EMC10 IFT140 PATJ CASK ELMOD3 CCT7 CENPO PAN3 DYRK1B RACK1 RPN2 SDR39U1 ADGRG6 RASSF3 MATR3 INTS13 CSAD TMEM170A SRSF3 PLEKHA6 SLC67A2 CETN3 MAGED2 TPM3 APEH VPS13A PSME4 UBC CLASRP CHD2 NUP62 VAPA SLC37A4 CADM1 KBTBD6 DPY19L3 DCAF13 PHF12 ATP1A1 CALU ATP8A1 PTPN12 RPS3 GGA3 STAT2 SULF2 HEATR1 ARHGAP19 ARMCX5 RNASEL TFPI RPL8 RITA1 INTS6

Column: 12864_2015_1541_MOESM5_ESM.xlsx-S4_-_F-Unnamed_1
Genes (89): CETN3 DCAF13 MOGS GGA3 COASY PHF12 PACS2 CADM1 PTPN12 CALU ACAD10 ANKRD36C RBM41 HEATR1 ELMOD3 RNASEL RITA1 RPL30 H4C16 ADGRG6 ARMCX5 TFPI TYW5 CCT7 ASCC3 RPL13A PRUNE1 RACK1 ZNF148 STAT2 DPY19L3 INTS6 BDP1 PLEKHA1 VAPA EMC10 CSAD CLASRP SLC37A4 RASSF3 RPS3 MDK DYRK1B ZNF268 SULF2 PAN3 ECD INTS13 NUP62 MPV17L2 ATP1A1 SP110 APEH ARHGAP19 MAGED2 MATR3 KNSTRN ERBB4 BPNT1 CENPO HSP90AB1 FBXW8 PLEKHA6 COPS7B SDR39U1 RPL8 VPS13A SRSF3 RPN2 APC KBTBD6 GALNT10 TBC1D31 TPM3 TMEM170A CHD2 THADA SLC67A2 MED13 MIER1 IFT140 ZNF638 PSME4 ANK3 ATP8A1 HNRNPC PATJ UBC CASK
